Paper: PMC4663010
Gene lists read by software from the paper's tables and supplementary files (Rummagene). Names were converted to human gene symbols, whatever the organism studied; row order is not kept.

Column: SCI2016-1801340.nxml--Gene
Caption: Real Time (Takara) was used for real-time polymerase chain reaction, using primers listed in **Table 1**  Primers used for real-time polymerase chain reactionGAPDHNT-3BDNFGDNFNGF
Genes (5): BDNF, GAPDH, GDNF, NGF, NTF3
